Paper: PMC11659950
Source: Rummagene, which extracts columns of genes from supplementary tables. Genes are given as human symbols even where the study used another organism, and not in the table's order.

Column: JSP2-7-e70027-s001.xlsx-Table_S2-Gene_Symbol; JSP2-7-e70027-s001.xlsx-Table_S3-Gene
Genes (285): TNFSF11, NFKBIA, MSX2, MMP3, CCN2, MYD88, IHH, FGF2, HOXA13, WT1, RPL5, ACP5, FGFR2, SFRP2, RB1, RNF2, ATF4, LRP6, INS, TNIP2, ESR2, FOXO1, MEPE, CXCL8, KL, IL11, ELN, CD36, PTH1R, FN1, PTH, HAMP, DKK2, SLPI, LBR, IL1R1, CCND1, TGFB1, DCN, SMAD4, SOX6, PIK3CA, CDK4, IL17A, BMP7, NFKB1, SRC, TBX4, BMP4, MAPK14, ACE, FRZB, MAP2K1, BGLAP, TWIST1, CCL2, BMP5, BMP8B, RBP2, LMNA, SMAD6, HRAS, DLX3, RAC1, AKT1, XYLT2, ACVR1, LEMD3, SHH, CD44, KDR, AHSG, POSTN, PPARG, BRAF, RARA, VCAM1, GDF11, MAPK1, EWSR1, BMPR1B, TGFB3, CTNNB1, ZBTB16, FGF8, SMAD2, RBPJ, MMP13, SMURF1, KITLG, EP300, ENG, MET, DKK1, HDAC4, IL6, COL2A1, FGF10, SKI, LRP5, SP7, NES, CDH11, EGF, CSF1, NOG, TP53, NPC1, TBX5, STAT5B, PTHLH, BMP1, ICAM1, GH1, MAP3K7, SMAD5, NF1, FOS, SMAD9, IL6ST, RXRA, TLR4, EFL1, PTEN, IL4, SOST, OGN, IL3, PAX3, ACAN, DVL2, ALPP, CXCL12, CSF2, NCAM1, SPARC, SLC34A1, BMPR1A, GDF5, ACVR2B, ANXA5, MYC, LDLR, COL1A1, NGF, CDKN1A, TEK, DVL1, PECAM1, FGF18, IL1B, GBP2, MMP1, NOTCH1, BMP2, LIF, WNT5A, BMP6, EXT2, SMAD7, IBSP, TFAP2A, FBN1, CHRD, NFIX, DLX5, BMPER, GAB2, SMAD3, DSPP, OSM, BTK, JUN, IGFBP4, MBD2, FLT3, TGFBR2, GJA1, SFRP1, KLK3, MMP9, CXCR4, NTRK1, TGFBR1, RASA1, WNT1, IGF1, SERPINE1, MAP2, CDKN1B, PRICKLE2, HJV, FDPS, TGFB2, THPO, MEN1, GLI3, ALB, SMO, FST, PRKACA, JAG1, CDH1, TRPV4, ACVRL1, LOX, FGF4, SFRP4, SOX9, HSPG2, GLI1, BGN, ACVR2A, TNFRSF11B, COMP, WAS, VTN, FGF9, PIK3CG, STAT3, FGFR1, BMP15, RUNX2, EXT1, GDF2, CSF1R, IGFBP2, LRP2, IL10, VDR, MECP2, SMAD1, TIMP1, PTGS2, MSX1, CALCA, ITGB1, PTCH1, GREM1, IGF2, WNT3A, FLI1, GDF6, HDAC6, PDGFRB, GHR, ID2, GATA1, GLI2, MMP2, EGFR, BAX, VEGFA, FBN2, IGFBP5, BRINP2, SPP1, TP63, HGF, GALNS, TNF, HIF1A, CREB1, HFE, MMP14, BMPR2, KDM5A, YAP1, IGF1R, WNT4, PDGFRA, FHL2, BMP3, AR, MAPK8, CDKN2A, IGFBP1, GDF15, GRB2, RANBP2, CRABP2, GREM2, MGP, EDN1, MAPK3

Column: JSP2-7-e70027-s001.xlsx-Table_S5-probeID; JSP2-7-e70027-s001.xlsx-Table_S5-Gene
Genes (8): CREB1, GLI1, SMAD3, BMP6, GALNS, NF1, PTCH1, CCL2

Column: JSP2-7-e70027-s001.xlsx-Table_S7-Outco_ID; JSP2-7-e70027-s001.xlsx-Table_S7-Outco_Gene
Genes (6): CREB1, NF1, GLI1, GALNS, BMP6, PTCH1

Column: JSP2-7-e70027-s001.xlsx-Table_S9-probeID; JSP2-7-e70027-s001.xlsx-Table_S9-Gene
Genes (5): MET, MAPK3, NPC1, HFE, GDF5

Column: JSP2-7-e70027-s001.xlsx-Table_S12-Gene
Genes (11): NPC1, MAPK3, NF1, GALNS, GDF5, CREB1, MET, BMP6, GLI1, HFE, PTCH1
